Paper: PMC13688622
Source: Rummagene, which extracts columns of genes from supplementary tables. Genes are given as human symbols even where the study used another organism, and not in the table's order.

Column: v1.xml-Table_1-Abbrev
Genes (6): BRD2, CD4, PLOD1, POMC, PRL, SLC25A5
